Source: Rummagene, which extracts columns of genes from supplementary tables. Genes are given as human symbols even where the study used another organism, and not in the table's order.

Genes (10): LSP1, SOAT2, ABTB1, IGF2, RPS29, POR, GNAS, SLC39A11, UNC13D, NTHL1
Column: ijms-24-10682.pdf-3-Gene_Name

Genes (12): NR2F1, PINK1, PIK3R1, PC, ACAD8, IGF2R, GRB10, RARB, ADCY3, TAT, CTH, NOS3
Column: ijms-24-10682.pdf-4-Unnamed_4

Paper: PMC10341414
